Paper: PMC8367394
Gene lists read by software from the paper's tables and supplementary files (Rummagene). Names were converted to human gene symbols, whatever the organism studied; row order is not kept.

Column: jast-63-4-934.nxml--Genes
Caption: the degree of adipogenic/lipogenic gene expression. The sequences of the primers are given in **Table 1**  Forward and reverse primers for Real-time polymerase chain reactionPax3Reverse:Pax7MYODMYOGMYF4MRF5PPARγC/EBPßSREBP1C/EBPαACCFASCPT1SCDAMPKαLPLGPR43FABP4PLIN2GAPDH
Genes (10): FAS, GAPDH, SREBF1, MYOG, PLIN2, SCD, FABP4, MYOD1, FFAR2, LPL
